Gene lists read by software from the paper's tables and supplementary files (Rummagene). Names were converted to human gene symbols, whatever the organism studied; row order is not kept.

Genes (5): HSPB7, HSPB6, SOD3, MYH11, TAGLN
Column: pone.0313139.s002.docx-0-1_n_5

Genes (9): SYNPO2, MYH11, SOD3, HSPB6, LMOD1, TAGLN, AOC3, IRAG1, HSPB7
Column: pone.0313139.s002.docx-1-2_n_9

Genes (11): IRAG1, SOD3, TAGLN, LMOD1, SYNPO2, LIMS2, CHRDL2, MYH11, HSPB6, AOC3, HSPB7
Column: pone.0313139.s002.docx-2-3_n_11

Genes (13): SYNPO2, HSPB7, MYH11, AOC3, IRAG1, TAGLN, SOD3, LIMS2, FOXF1, HSPB6, CNN1, LMOD1, CHRDL2
Column: pone.0313139.s002.docx-3-4_n_13

Genes (7): CAND1, MSH2, TIA1, BTF3L4, RBM8A, MREG, CTDSPL2
Column: pone.0313139.s002.docx-3-4-_n_7

Genes (19): CNN1, LMOD1, AOC3, MYH11, HSPB6, SGCA, CHRDL2, DES, LIMS2, SYNPO2, GPBAR1, PLN, HSPB7, PNPLA2, KCNMB1, SOD3, FOXF1, IRAG1, TAGLN
Column: pone.0313139.s002.docx-4-5_n_19

Genes (15): ZNF146, KANSL2, FXR1, MSH2, CAND1, XPO1, RBM8A, ZMYM4, MREG, BTF3L4, REST, CTDSPL2, QSER1, CNOT6, TIA1
Column: pone.0313139.s002.docx-4-5-_n_15

Genes (21): CNN1, PNPLA2, CHRDL2, SOD3, SORBS1, HSPB6, SYNPO2, DES, LMOD1, KCNMB1, MYH11, RILP, TAGLN, HSPB7, LIMS2, PLN, AOC3, GPBAR1, IRAG1, SGCA, FOXF1
Column: pone.0313139.s002.docx-5-6_n_21

Genes (21): MSH2, KANSL2, BTF3L4, TIA1, FXR1, ZMYM4, CHTOP, HAUS3, REST, XPO1, QSER1, CTDSPL2, RPAP3, RBM8A, CNOT6, CAND1, MREG, ZNF260, ZNF107, ZNF146, G2E3
Column: pone.0313139.s002.docx-5-6-_n_21

Genes (29): IRAG1, TNS1, SYNPO2, HSPB6, CLDN5, SORBS1, CNN1, FOXF1, PHYHIP, AOC3, SGCA, TAMALIN, PNPLA2, MUC3B, SOD3, NR4A1, MYH11, TAGLN, PLN, HMCN2, LIMS2, DES, CHRDL2, RILP, CDC42EP2, KCNMB1, GPBAR1, LMOD1, HSPB7
Column: pone.0313139.s002.docx-6-7_n_29

Genes (39): RBM8A, MREG, TIA1, POLR2D, RPAP3, CNOT6, HAUS3, XPO1, ZNF146, BTF3L4, ZNF107, DYNLT2B, BRWD1, G2E3, FRMD8, MTF2, NEMP1, ZMYM4, ADNP, TASOR2, QSER1, FXR1, HLTF, MTERF3, CTDSPL2, CAND1, WAPL, ZNF512B, RPRD1A, ZNF567, TOPBP1, ZNF260, MSH6, CHTOP, FBXO28, HNRNPC, KANSL2, MSH2, REST
Column: pone.0313139.s002.docx-6-7-_n_39

Genes (32): LIMS2, LMOD1, TAMALIN, HMCN2, SORBS3, KCNMB1, NR4A1, MUC3B, FOXF1, TNS1, CDC42EP2, GPBAR1, PHYHIP, SORBS1, HSPB6, TAGLN, HSPB7, PNPLA2, SYNPO2, DES, CNN1, SOD3, CLDN5, IRAG1, ADCY4, MYH11, AOC3, RILP, SGCA, PRELP, CHRDL2, PLN
Column: pone.0313139.s002.docx-7-8_n_32

Genes (68): FXR1, BRWD1, COMMD2, WAPL, MBD4, RPRD1A, RFC5, QSER1, CHTOP, XPO1, HNRNPC, BTF3L4, ACTR6, CNOT6, ZNF260, FRMD8, DUSP11, CTDSPL2, G2E3, RFC4, ADSS2, PHIP, TIA1, SRSF10, ABRAXAS2, KDM2A, ZNF567, DNAJC9, ZNF512B, VCPKMT, DHX9, SMC4, ZNF107, TOPBP1, RPAP3, CAND1, SGPL1, REST, USP37, NUP153, MTF2, MYNN, MREG, NOL11, HAUS3, ATF7IP, ZCCHC8, ZMYM4, FBXO28, HLTF, ZNF146, TIMELESS, ADNP, DYNLT2B, POLR2D, TRA2B, S100PBP, NEMP1, TMEM69, MSH2, MSH6, IFT25, ANGEL2, TASOR2, RBM8A, MTERF3, USP46, KANSL2
Column: pone.0313139.s002.docx-7-8-_n_68

Paper: PMC11527182
